Gene lists read by software from the paper's tables and supplementary files (Rummagene). Names were converted to human gene symbols, whatever the organism studied; row order is not kept.

Genes (59): MAD1L1, PDE4B, BRAP, HECTD4, ATXN2, TRAIP, CA10, UBA7, SDK1, GRM8, BRINP3, FHIP1B, APOB, EPCIP, AFF3, LSM4, CUX2, REX1BD, PTPN11, PTK7, ERBB3, NRIP1, NAA25, DPYD, ERP29, CRLF1, TRAFD1, SNRK, CAMKV, PHETA1, SH2B3, INKA1, C11orf42, EPHB1, SUOX, TMEM59L, PTPRO, FOXP1, IKZF4, RERG, SATB1, CRTC1, MAPKAPK5, MON1A, CNGA4, RBM5, KLHL26, RNF123, MAML3, RBM6, CCKBR, SEMA3F, KY, ALDH2, ACAD10, FOXP2, MST1R, TMEM116, ANO10
Column: 41467_2019_11968_MOESM11_ESM.xlsx-geneprioritization-Unnamed_4; 41467_2019_11968_MOESM11_ESM.xlsx-geneprioritization-Unnamed_5
Caption: GERD GWAS meta-analysis, no pathways remained significant following correction for multiple testing (Supplementary Data **7**)  Supplementary Data 7

Genes (10): RBM6, H4C11, HLA-B, BTN3A2, SUOX, OCA2, MST1R, CACYBP, EXOC3, HLA-C
Column: 41467_2019_11968_MOESM10_ESM.xlsx-selected_gene_4_tissues-Unnamed_1
Caption: associated with GERD after Bonferroni correction for 19,427 genes tested (P < 2.57 × 10−**6**)  Supplementary Data 6

Genes (10): AMIGO3, ARRDC2, ANKRD42, GMPPB, PGPEP1, YJEFN3, GPX1, CCDC90B, RPS26, PTPN11
Column: 41467_2019_11968_MOESM10_ESM.xlsx-selected_gene_44_Tissues-gene
Caption: associated with GERD after Bonferroni correction for 19,427 genes tested (P < 2.57 × 10−**6**)  Supplementary Data 6

Genes (2430): ATIC, PRKD3, LLPH, DAG1, AKAP19, CERS5, CES5A, GZMM, PTGR1, DECR1, LURAP1L, HLA-DOB, GNB3, BAHD1, FAHD1, BICC1, CNGA3, SNTA1, NPIPA1, PRKRIP1, ZNF7, PPP1R15A, KRTAP5-9, GSTM4, LRRIQ3, PPIE, LCN1, PLEKHA4, CHRFAM7A, MEAF6, NOMO2, BLOC1S2, IFRD1, VPS4A, FAM221A, SSX2IP, WWP1, LTB4R, PAX8, EEF1AKMT2, TRIM69, CLEC5A, MRPL34, DDX50, MTNAP1, TGFBRAP1, SLC22A1, MXD3, AATF, COX6A2, DNAAF8, HECW2, PPP2R1B, OXTR, ZNF354A, TUBG2, TIPRL, RPSA2, TFPT, ANKRD30BL, CHSY1, ARMC10, DUSP11, LDHC, PEAK1, PDLIM2, ATP6V1E2, NFKB1, LMNB2, FKBP10, C1GALT1, MTMR3, SLC16A8, PI16, TYW1, SLC38A2, EML4, NAP1L5, RTL10, PEX6, NUDT1, SMIM19, KLHL36, SYCE1L, PDHX, NAPRT, FIGNL1, NIPA2, CYP27B1, AKAP11, FN3KRP, SLC25A32, ZNF827, SLC51A, CTNS, CCDC163, ZNF148, BBS5, PDIA2, WDR88, FZD6, LRRC53, HAPLN3, TRIM65, ZNF606, DRC8, H3-3A, KATNAL2, RPL36AL, TMEM151A, NPIPA5, RFWD3, DUSP16, CEP192, KCNN4, TMOD4, PCDHA10, ADCYAP1R1, DHDH, TXNDC16, VSX1, NMRAL1, OR7D2, IMPA1, ABCF3, ARG2, SLC7A9, PSMG4, ST18, PDE9A, OASL, SFMBT2, ADAMTS18, TUBA1C, COL16A1, CLEC18A, PADI2, CDK20, ZNF493, RHCE, TBK1, GRM7, SPATA9, FGF11, CLPP, CIAO3, SERF2, CLEC14A, INPP1, KRAS, ZNF469, COPB2, MINPP1, PDXP, A4GNT, TCP11L1, HID1, USO1, EPG5, CRIPT, C8orf33, TSPAN1, IL17RC, FAM174B, MLKL, SH2D7, CHRNE, DLL4, TSPAN15, PHIP, SLC9A3, RGR, NCALD, KLHL40, DDX51, SCG5, TRAP1, XRRA1, PCOLCE2, GNPAT, ODAD1, TONSL, SLC3A2, ITGA1, FGF2, CRYM, SLC2A11, ZNF263, SLC18B1, USP35, CEP57, CRTAP, ABLIM3, WFIKKN1, TM4SF1, RHOBTB3, NTAQ1, NELFE, PCLAF, GPI, NAALAD2, KLRG1, FOXN2, COL28A1, DENND1B, PRR35, ACCS, SUMF1, TNNI3K, ATF6, MT1H, TESPA1, SLC6A5, TBC1D13, UQCC6, PSMB6, EXO5, DLG1, FRMD4A, SYT17, ZNF680, IL33R, OAF, TOP3A, ZNF341, GREM1, PI4KA, ZNF302, FSTL5, TRMT112, ZMAT2, PRSS3, NUTM2A, TBX6, DDX11, RRM2B, ELP6, M1AP, RASGEF1A, PDE4DIP, APC2, ATP13A1, KAT8, P4HA1, HAUS4, MRPL15, BAG6, SAMD11, HEATR3, NAGA, COP1, ZYX, NREP, ANKRD9, ZNF257, NKAPD1, NPIPA8, ARL6IP1, SPRY4, OSBPL10, STON2, NAXE, GNAZ, LRRC37A2, SCOC, NBPF3, NAXD, ZNF589, SPINT1, MSRB3, RGMB, MAEL, TMEM80, ZKSCAN3, TRIOBP, KLF15, MDC1, IAH1, CERS1, MAP3K7CL, CCDC8, RPS18, ZNF114, GALR3, ADAMTSL2, LTBR, GINM1, IPO8, LNP1, RPA1, MAFK, ZDHHC11, C1orf50, ASPHD1, CREB3, MAP4K5, INTS1, DAPK1, HBZ, PLK2, RASGEF1C, PLK5, DCUN1D4, OMA1, IP6K2, MET, SYNM, CD46, LSM5, RPL7L1, GPR35, CRIP2, ARTN, POLD2, BBOX1, SDHAF4, NOS2, MT1A, CNOT2, TMEM147, PTN, ABCC5, BAG1, TNNC1, ASCC1, PROSER3, UBLCP1, EIF2A, PRPF4, ARHGEF5, ACADS, C19orf81, PTPN12, STK10, PLD1, ZNF34, SMC2, KCTD5, NYAP1, ZNF709, CPM, MYLK4, YBX1, ZNF334, IZUMO1, DAGLB, ACVR1, WDTC1, MKRN3, MRPL50, ZNF615, NPHP4, CHEK1, CFAP221, FDFT1, RPL26L1, CDH7, TIMM10, PALD1, ADAM32, PPP1R10, CABCOCO1, PPCDC, PACC1, PLAC9, CLEC4G, NTPCR, SLBP, C1QL1, PPP1R3G, ZP3, HNRNPD, MRI1, RAB1B, BAAT, BHLHA15, PPP1R42, STX1B, HEATR6, GALNT3, SIGLEC5, CENPQ, PRPF19, ZNF177, SHISA3, INPP5E, AHNAK2, PHACTR4, CELF3, HGH1, PDIA4, TAF2, ATL1, DAO, CDKAL1, MAP3K19, NAT1, TRIM66, ANKRD10, SAP30L, PPP1R9B, SLC35E2B, STIMATE, MRPL45, EDIL3, ASAP2, GATAD1, ENSA, GPR6, SEMA4B, KLRC4, RND2, ZNF160, GPR17, CHAC1, CDAN1, PINLYP, TEX9, PHRF1, BDH1, LONP1, FAM153A, RPS15, MED30, HOMER1, ARL17A, GLRA3, PCDHGA11, SH3BGRL2, MYBBP1A, NPHP3, MTR, ACTR3C, EAPP, DDX59, GTF2H2C, TBC1D26, C1QTNF6, BARD1, PSTPIP1, CAVIN2, UNKL, SERPINI1, AMT, TAC1, NADK, GNMT, ZNF485, MTERF1, PILRA, PCDHB10, IKBIP, ZNF132, TMEM121, GSTO2, IL17RE, CBX1, SHOC2, ZFP14, IQCB1, BAP1, ODF2, DCST2, MCM4, ARL13B, GNLY, OR2L2, SPATA20, GSX2, ARHGEF39, ALX3, ICOSLG, RYBP, AKNAD1, SCGB1D2, ZNF559, PNPO, CS, GPLD1, PHC2, OXSM, MCM8, IPPK, RCVRN, ZNF320, PSRC1, KHDC3L, CAPG, EIF4E3, RSPH10B, ARF4, AP1M1, IVD, OTOS, FAM219A, RIPK1, SMARCC1, LYN, HIKESHI, PEBP4, TAF1C, DVL2, STAP1, POLR1F, POLDIP2, SEC23B, GLDC, EFNA1, GRM5, EFCAB14, CDH1, NANOS1, DDX60L, DUS4L, UPK1A, GTF2IRD1, ATAD3C, KYAT3, CHKB, ABCA6, FANCA, RBM19, UFD1, MRC1, GHSR, L3HYPDH, EIF4EBP1, C11orf68, ITGA3, STX3, PSMD13, CENATAC, CYP2U1, CCT5, POLR2E, HHIPL1, YJU2B, URI1, TXNRD2, GLYCTK, QPRT, SORCS2, MYLK2, CH25H, MT3, CACNA1B, ANAPC13, RPL3L, BPHL, CCDC66, CD151, ARL1, NUDT13, SESTD1, TRIT1, SLFN11, EVI5, ZFP1, SLC2A13, NKX3-1, PRR22, SERPINC1, MRM2, ID4, ZXDC, ALDH8A1, CXCL5, EIF4EBP2, CDH23, CDK3, RIGI, ARNT, C11orf16, ZBTB42, ZC3H7A, ADAMTS17, CRYAA, FAM89A, STOML1, PLEKHF2, BHMT2, ZNF17, ZC3H18, PREX2, TRPV1, PYGM, CEP63, DCAF4, RAB1A, ERGIC3, ZNF415, TTC32, NUDT14, NDFIP1, BORA, SIGLEC14, NIT1, CHST13, CACTIN, ZNF335, CLN8, SCN1A, GATC, MEPCE, LRPPRC, SPATS1, HLA-DQA1, LARS2, STX4, PUM2, SMURF2, CLXN, CRY2, SNRNP48, DNAJC3, CLCN7, ISOC1, RNF114, GABRA2, ZNF835, SPARCL1, TRMT2A, RPS8, SLC26A1, STEAP1B, BCKDHB, DAPL1, ETAA1, UGGT1, EPHB1, GUF1, CPSF1, NTN5, THAP4, FCGRT, IL11RA, PRMT7, NXN, PHF1, HFM1, CENPC, ZC3H15, COPE, RASIP1, PLXNB2, EIF2S3B, SEC23A, EPS15L1, COLEC11, PLBD2, ARHGEF7, SEC31B, PRDM16, NBEAL1, ST3GAL5, ZNF521, SEC11A, YES1, ITSN1, P3H2, ARHGAP39, BRD4, TSFM, RRAS2, RPL12, SGCA, TMEM106B, MAN2C1, DPP10, PKDCC, TEKT3, TOMM7, GAA, NOP10, AFG3L2, MRNIP, NLRP2, CTNNA3, ZNF514, WFIKKN2, NSA2, SNX13, FBXO40, WDR83, MCF2L, COLGALT2, GTF2IRD2, BLOC1S3, PIBF1, KLKB1, GSDMD, NUDT7, GOLGA7B, IGDCC3, ARHGAP9, CCDC102B, OSGIN2, MAP3K9, MBOAT7, H6PD, HLA-DPB1, KPLCE, ARHGAP20, ADAT2, ELOVL1, CHST9, LCN12, PRELP, ARFGEF1, ENDOD1, RNF14, FREM1, FAM124A, CCDC81, CYP26B1, REV3L, SMURF1, S100A13, TLR2, COPS8, DCHS1, EEF1D, DEF8, NOL11, ART5, RPL9, SLC15A4, KLHL12, ETS1, ABCC6, ZNF534, RFX1, TRIM35, PRPSAP1, LACTB, GOLGA8R, SPG21, TMEM50B, ATP1A4, TRIM11, PTPRN, RAB3A, APOBEC3C, MAP2K7, CDK5RAP3, PCNX1, RRP15, FAM204A, SPRY1, ANXA5, PHF11, PITRM1, FOXJ2, CHAF1A, TM7SF3, TMEM253, SPATA7, ZNF571, PADI4, ZSCAN12, DOP1A, ITGA7, GPR75-ASB3, AKR1C1, GSTT2, BIRC3, LCA5L, MN1, ZNF621, FAM91A1, PRPH, CYBA, DEPTOR, ERCC1, SMAD2, VAPB, YPEL2, NALF1, CCDC50, JAKMIP1, BCL2L1, DPY30, PRDM12, TBC1D5, COX14, CLEC2L, ASB7, CCDC32, TEAD2, NOCT, PEA15, ITSN2, EFHB, ARHGEF19, ECHDC3, KRT10, GALR2, CPAMD8, CLK2, UNC5C, LYRM9, TENT2, UBALD2, VPS39, CACNA1I, GRID1, ZBTB32, NOL6, AMH, PLEKHA1, BMP1, WBP2NL, ACVR2A, PKIB, VARS2, RPL37, GIT2, CRBN, PIGQ, FKBP11, RTN4, MUC20, TXLNB, BTN3A2, GAR1, FLI1, LHPP, ANKRD18A, GTF3A, FHDC1, UNC50, PRX, DEUP1, PIAS1, GCDH, KCNJ2, HADHB, HEXB, WFDC3, LRRFIP2, IFI35, IRS1, KHDRBS2, CD320, TADA1, HSF1, TTLL7, RCC2, SUCO, NUDT5, CSNK1E, PRPH2, TAF13, SYNCRIP, BST1, GTF2H1, RPS23, AGAP4, GTF2H2, SOX11, ARHGEF11, MCRIP1, FGFR1OP2, NRBF2, LDAH, UPK3B, PGBDF, UACA, KLHDC9, TMPRSS5, NUP85, SGMS2, TRABD, YEATS4, PCDHB8, DTNBP1, MAP1LC3A, SLC26A2, SPATA6, TIGD2, NPM3, ZNF138, OGFRL1, E2F1, A2ML1, ALDH1A3, IL18R1, ME3, VMP1, CCL8, SPNS3, GOLGA8M, SEC24A, CACNG7, SLC39A5, DPM2, MORC3, DYNC2I1, ENKUR, CSGALNACT1, HBS1L, TFPI, TRIP6, SPAG1, SLC27A4, BOP1, FOXK2, RMDN1, MCFD2, CCL2, DDX42, NUTM2E, CENPV, RNASEH2B, OR7C1, NANS, RDH10, TOGARAM1, SRARP, EDC4, SH2D6, STAP2, ADIPOR2, PIK3R5, FIS1, SIRAL2, KANSL1, MPND, MICA, AMPD3, RAI1, GNGT2, SLC35B4, FAS, INAFM1, HYAL3, TMEM177, TRIQK, GK5, SHC4, CHLSN, NPIPB6, FAM47E, FAH, ZNF181, RP9, TMA7, IFNA6, RFTN1, AGO1, RPL13, TULP3, OGFOD1, TIRAP, CA9, C11orf21, AGAP6, TSPAN11, GUCA1B, ZNF626, ATP5PO, ZNF117, ZNF98, CTF1, HPR, BCR, DRD5, MRPS22, FBXO9, FAM53B, SERINC2, REEP1, PLAAT1, FABP1, HLA-DQB1, CRH, SCMH1, OTUD6B, ZNF773, EXOSC6, ZNF506, GCLC, TVP23B, PCDHB12, CNOT6L, LDHD, ZNF837, RSPH10B2, ACADSB, ARSJ, COPS9, SRD5A3, CCDC170, ERGIC2, LIG3, CCDC174, JAG2, MMRN1, MRTO4, GOLIM4, BZW2, RNF170, COX6B2, FADS1, SFRP4, RPL29, RAB27A, TPO, ERFE, HES1, OCEL1, KLHL24, PDCD1, POMGNT2, ARL6IP5, PAG1, RDH14, BAIAP3, RELCH, FTCD, SCAMP2, SAP30BP, IL12RB2, PI4K2B, ZKSCAN1, CNKSR3, TTN, GOLGA6L4, CCT7, CORO2A, FXN, CTNNBL1, TOR4A, TUFM, PTK2, FBP1, HSPA12B, CEP83, PTGR2, IL32, PAX6, NT5C3B, ZNF623, UBE3B, TMEM220, TRPM2, ERAP2, SUPT20H, NEIL2, NAPB, MFNG, PEX7, HLA-DQA2, ITPA, SEC61A1, NIPA1, SIN3B, CSTF3, ARHGEF16, AKAP12, ARMC7, GFM1, TEKTIP1, IL10, CORO2B, CTSG, C1orf174, IGF2R, PDK1, LPCAT4, DGKQ, MSH4, TOP6BL, PDZD8, JAKMIP2, ACSM1, BROX, SPATC1L, G2E3, CTHRC1, RILPL1, NSUN2, SACK1D, HACD1, CNTN4, C1QTNF8, MLH3, VPS28, SNRNP70, POLR2K, MRPL58, TRMO, SMOC2, HLA-DPA1, ELF1, PAX1, BCL2L15, PIH1D2, APH1A, DYRK1B, CA13, EBPL, WNT3, MAP2, USP12, CEP85, CLDN20, OXA1L, BUD31, DFFB, GPR180, NIF3L1, PTGDR2, BTG2, SERTAD2, GNG10, ARHGAP28, LRRC61, SYNGR2, CAPRIN2, UMODL1, RBM28, AGA, CPSF6, BCO2, APH1B, RPAIN, ATP23, DSCC1, SLC25A26, NCAN, MICB, DRC4, CSRNP1, ASAH2B, DBF4B, FFAR3, HEMK1, SEMA4C, SORCS3, UPK3BL1, RESP18, NCAPH, CCDC154, KRI1, PRELID3A, EMC7, PGM2, LRRC58, PPP1R7, SSRP1, MRPL10, FSTL4, MPI, AP3S2, SFXN2, C1QTNF9, FBXW7, HERC4, OR5K2, ID3, ALDH16A1, H2AX, LGALS8, PTGS1, SLC25A23, ARL2, ARFGAP1, ATXN3, DRAM2, DNAAF1, TACR2, JHY, YY1AP1, VCP, JPH1, ZNF649, RFC3, SH3BGR, NICOL1, SLC29A3, LIPG, ZNF696, FERMT2, REV1, RAD23A, ZNF462, NUP214, CHRNA5, TAX1BP3, CPS1, GSTM3, VAV3, MALRD1, ZNF200, HACD3, OTUD7A, SURF1, SLC24A5, FBXO36, ELFN1, MIA3, GIN1, IFT52, TBC1D1, MRE11, SSPN, CHEK2, KLHL18, AKR1C2, CD164L2, C11orf96, RNPEP, RUNX1, TAX1BP1, CLDND2, TTC27, CECR2, CDO1, SNORC, LRRC8D, SKIC2, NCF4, ZNF774, DDX21, ERAP1, CSNK2A3, PSMB2, EARS2, ADNP, DTNB, AKAP8, HSD17B6, TTC7B, AQP7, GSTP1, ZNF519, SLC27A6, PLIN1, C1orf54, MKRN2, CRMP1, NDUFS1, LINGO1, CYP4F12, ETFRF1, PCMTD2, TNFSF10, TECR, TSEN34, YJU2, ACAN, CDIPT, ZNF419, ASCC2, ITIH4, GPD1L, RBM17, ASTN1, CFDP1, OXLD1, PLCG2, CDC26, STK31, SIGLEC10, TIMM21, MARK3, LMBRD1, CSRP1, RPN1, ALDH9A1, PNMA8A, WDR11, GALNT6, TSTD1, COMMD4, TTI1, CSRNP3, CAST, KLHL2, S100B, GZF1, DRAM1, GPR135, SPTSSB, ASAP1, KLHL6, BDKRB2, GALT, RAC3, EIF2D, HLA-DRB5, METTL18, PGD, COQ9, CP, CACNG6, TRIM45, DPAGT1, CHRDL2, BGLAP, KIAA1958, METTL6, ACTN2, UCKL1, SULT2B1, MYOM1, CYB5A, TRAF6, USP14, ZNF189, SOD2, IL27RA, CGB2, ZC3HAV1, RGS12, FLG, GALNT4, SPTBN5, C15orf40, HDC, SLC1A7, ZNF839, C17orf107, C2CD2, MTRF1L, DERL3, CDYL, ADGRA2, CACNA1D, LRRC1, DNLZ, DTYMK, CALB2, BMAL2, ANKFY1, IGHMBP2, KIF21B, FBXO25, POLI, CLCA2, SLAIN2, GLIPR1L2, LIAT1, DEDD2, DPP8, ACP6, CRIPTO, TBC1D2, MED19, ZNG1A, BKGD, YEATS2, DDIAS, ZFAT, SF3B1, PPP1R2, SNAP29, KLRC1, SGCG, CHRM4, DZIP1L, SFXN4, ANKLE1, IRX5, CLHC1, IRGQ, RHD, POLR3G, PCDH20, RAB11A, PANK1, FAM131C, RFX7, OTULIN, ZSCAN31, ZFHX3, IL15, DKK1, LRRC69, NME1, TNS2, AQP5, RAB6C, RCOR3, TNIK, POLR1G, ACAD8, EIF3K, EIF2AK1, STIM2, ZNF367, RNF216, TCP10L, SUN3, DISP2, TENT5A, GRIN3B, LENG8, EVA1A, IFT38, POC5, IL18RAP, PYGO2, UQCC1, IGSF5, EXOC6B, HS3ST1, IFT27, NT5C3A, RNF138, ZNF699, HNRNPLL, FBF1, VPS9D1, MAFF, PPP3CC, ZGLP1, MGRN1, USP16, ZNHIT2, EPHX3, CABIN1, OPN4, TPSD1, RPS20, UBR2, IFT54, PNMA1, VMO1, PPM1B, TMEM25, THOC3, MEX3D, FAM193B, COMMD5, ULK3, TCFL5, CSF3R, ASPRV1, PCYT2, ARL3, ELP3, MEN1, MRC2, TTPA, WDFY4, NFIX, PER3, PDE1A, MRO, UEVLD, PRMT3, UROS, SHC2, TMC4, UTP15, LILRA4, ARRDC2, CABLES2, ARHGEF33, BLOC1S6, HPX, TTC17, FRMD4B, DAPP1, HFE, MX2, FXYD3, GOSR1, WAPL, GPATCH11, PVRIG, ZNF219, NMRK1, BRD9, TEX10, TRAPPC6A, CDON, ZNF667, MATN2, UCHL3, USP25, RAB36, ZNF266, POLE4, TBC1D19, GSTT1, ADHFE1, COBL, ZNF585B, OCLN, CFAP70, CHURC1, CCDC126, ZNF30, LRRD1, MTA1, NFKBIE, LZTS1, CIB2, NKAIN4, ARPC4, DESI2, TUT4, WNT7B, TSPAN12, C10orf105, MARK2, PDAP1, POR, LAMTOR4, ITGA6, BMP8A, TMEM8B, LAG3, TMEM74B, CNOT11, SUPT3H, FAM3C, ALK, MAPDA, ETFDH, TNRC6C, FASTKD2, ZNF786, CNPY2, ZNF398, GNA11, C11orf91, MYEF2, ACTL6A, PABIR1, SOHLH2, ADAM21, KIF3B, PFKL, OGN, EEF1A2, ZC2HC1C, MTOR, NRCAM, SPRTN, GSTM5, APMAP, SCAF4, SLC9C2, CNMD, TBPL1, ATP1A2, MED12L, SHLD2, MAP4K2, ZNF880, ZNF84, FOXRED1, TPRKB, CCR1, EFCAB11, FCGBP, ZCWPW1, TMEM125, LDLRAD4, CSRP3, RPA2, GSTT2B, DNAJC15, FRA10AC1, NUP188, PAAF1, FAM43B, KNOP1, CD3D, LSM7, PM20D1, TLCD5, LIG4, ARSB, TTC23, EIF4E1B, NPRL3, SLC24A1, C2CD3, C19orf44, MXRA7, ANKRD40, WNT7A, YBEY, OSBPL6, STX1A, SNRNP27, ACRV1, PDE6B, DNAH6, BLTP1, APIP, RAB25, H3C6, MRPS15, RLBP1, LDHAL6A, SCRG1, SLC25A27, KHDC1L, SPATA24, NAAA, THEMIS2, CKM, RWDD3, TOP3B, MX1, SLCO2A1, ZNF814, MAD2L1, CBX2, GBP3, HOOK3, SRP68, ATL2, SRP54, MFAP4, MYRFL, AFG1L, GOT2, DRG2, CASP3, OR2L13, TRAF1, MXI1, QTGAL, ARHGEF10, COL6A2, VSIG10L, MTUS1, ADPGK, HTR2B, DGCR6, CCDC134, HLA-DRB1, SLC3A1, MTHFD1, TDRD6, ANKHD1, CDYL2, ATP5MC2, ISOC2, TTPAL, GABRB3, SHPK, DCD, SEH1L, NDUFA6, TMPRSS9, CRISPLD1, FLVCR2, MINDY4, SPECC1L, CBL, TRPV2, ITGA2, CLDN15, NWD1, VTA1, LPIN1, SHANK2, ENG, ARID5B, CAPZA1, OLIG1, AS3MT, JMJD8, YY1, DLX1, RCOR2, MORN4, PGGHG, ATP1A3, CCDC9, TTC19, SETMAR, ITGB5, SULT1A1, ARL16, MRPS12, TRPC1, CYB561, PIAS2, ZBTB2, GINS1, EEF1AKMT3, HRCT1, PDCD5, TRPM4, RPS12, RARA, HSBP1, WDR73, CLIP1, SCN2A, TMEM167B, EMSY, CCDC25, VRK2, FOXD4, REM2, CBLN3, ATR, MAP3K1, RGCC, H3-5, RALA, ADAM2, MYO18A, NUAK1, TPM2, CNKSR1, CD82, ARHGAP27, MST1, FCHSD2, RAD52, TMCO6, AHI1, SFTPD, PYROXD2, UCK1, TRPV6, PSMD4, ATF7, SLC26A8, WIPF1, EML2, HIBADH, RWDD2B, MIMS1, RBL2, MT1G, ADARB2, TRIM37, TMEM128, CYB5R4, RDH5, LDLRAP1, ZNF865, MYCBPAP, RDH11, VDAC3, FCN3, SIRT2, CCDC9B, CDCA3, METTL1, TDRKH, PPP2R3A, GFOD2, SKA2, DNAAF10, SVBP, TSPAN32, ABHD12B, CES1, PON1, KLHL35, DGKB, PCSK2, PILRB, AKAP9, SDR16C5, ZNF608, NARF, CTC1, CHRNB2, NUCB2, GLCE, CTSW, WDR18, NUSAP1, TMEM150A, DNPEP, NDRG1, PLCE1, RGPD8, SYNJ1, TCP1, ARAP1, MRPL19, MMD, NKAIN1, KLC2, BTD, SNX14, PFDN4, NPIPA3, ACADM, PNPLA7, ACBD3, AANAT, C9orf85, TREX1, TYK2, SPATA17, MRPL33, PPT1, P4HA3, SUMO3, ICAM3, LARP1, CD69, DHODH, TPP2, KIF17, MRPS28, MBD5, RAVER2, BBS12, CCNB1IP1, VPS4B, EPHX2, TMEM255B, SYT1, ZNF525, KCNE4, SLC5A4, LAMP5, RTCB, TNFSF14, MED24, CTTNBP2, ZNF358, PMS2, ZNF749, RPS28, ZNF417, NDUFS5, RAD18, HIVEP3, ABCD3, SLC25A1, ZNF577, ATG10, PTPN21, FABP7, FANCI, OSGEP, STMN4, NRBP1, TMEM86B, SRR, BEST1, MAF1, SLC44A3, ARPC1A, IFI27L2, C1orf53, LCNL1, DCAF13, PTPRCAP, GANC, SMIM13, SSH3, DCC, LOXL1, CLEC12B, ATP10D, ARHGEF18, SYNE1, AJUBA, CDC40, SMDT1, TXN2, CARD11, CSTB, RFLNA, PCM1, DHFR, GLUD1, DRICH1, HPGD, TTC38, KNSTRN, FEZ2, ZNF75A, NPIPB3, MTG2, RHOG, CYP17A1, HEXD, HECTD4, GNG12, CYFIP1, VILL, RPS27L, AZGP1, ZNF107, GAL3ST2, ZNF730, MTG1, C2orf15, UNC5D, RAD54L, HAAO, CCDC107, ASAP3, NCBP2, CCDC181, PRSS36, CHST5, NFYB, KLRC2, AMIGO2, DACT3, ERMARD, GPR83, AKIP1, ZNF736, FKRP, AIFM2, PLA2G4E, PNMT, NPIPA2, C12orf60, DNALI1, SNRPD1, EPCAM, SNX19, ETV3L, NOB1, ZNF454, CYP1A1, ARF5, NPEPL1, COL18A1, FN3K, DCT, TAS2R4, LGALSL, RCBTB1, QRSL1, ACOT1, DECR2, ERV3-1, SCGB2A1, URGCP, TMEM268, TTC12, TEFM, DSTYK, SNX16, DDIT3, CERS6, LYSMD4, EMC1, CAPN9, SNX3, NCOA7, NSG1, AFTPH, ZNF282, IL17D, CLBA1, SLC25A24, SLC27A5, HOGA1, PPP2R5E, MTERF4, NQO2, CFAP119, SMTNL1, OR2L3, LRP2BP, ARSI, SPTBN1, EVI2A, MUC1, APOBEC3G, C1orf21, KHDC1, CLGN, DPH5, TNKS, GET3, METTL27, RHBDD3, TPD52L2, MANSC1, NOS1, HLA-B, FLG2, MRPL21, RAPGEF3, NME6, KLRK1, PICK1, RPL37A, OTUD3, POMZP3, SPART, SCAND3, ECHDC2, CACNA1G, SPEF2, KIF25, CSGALNACT2, SNAP23, MYO5C, AQP4, PPFIA1, NT5C1A, MTA3, DHRS12, VPS8, FASTKD1, FABP3, PHLPP1, ENTPD1, POLR1H, SIRT5, MRPS6, GBP1, CSNK1G2, ZNF83, RBM39, SLFN5, TRIM4, ZNF682, SCYL1, SIGIRR, AP2S1, C18orf21, PCGF2, ZNF528, ZNF595, GOLGA3, TPRN, ATP12A, RASAL1, OLFM3, CHRM5, LRRC37A, CELF6, KLHDC7B, TRPV3, POLR2J2, MAMDC4, C2orf80, HDLBP, SNX4, TMEM51, GALNT7, PHF10, VPREB3, MS4A4E, NOTCH2, CNTNAP3B, SLC39A10, U2AF1L4, DIPK1C, GNA15, LRBA, FAM107B, PLAUR, SFRP1, FARSA, SLC25A51, DUSP18, LRRC25, SMIM8, PRKCI, SLC22A5, CCDC40, UBE2F, LPAR3, HLA-C, HHATL, RAPGEF6, LBX2, FTCDNL1, SRCIN1, PNLDC1, SPG7, MAPKAP1, ZNF135, HLA-DQB2, TRPM1, CCDC82, BIRC6, PRDX5, TMEM131L, ZFYVE26, NME4, SKIL, PROM2, PYGL, CCM2L, KLK7, PIGZ, ELMO3, UTP6, SLURP1, GSDME, PLXDC1, POLR2J3, AP3B2, LCN15, ARMC1, TCERG1L, CAMLG, DTNA, PEX5, ABRACL, RHPN2, VMAC, SLC35H1, THY1, GASK1A, TTLL6, APOD, TCF4, CISD2, TGFBR1, GNPDA2, MYO10, MAST3, HCFC1R1, LILRB2, BORCS7, MRPS31, DDX5, HSD17B12, EXTL3, C3orf18, KMT2D, ORMDL1, KANSL1L, PRSS50, THEM6, MDP1, LSG1, TMEM41A, GRAP2, XRCC2, LARP6, TMEM244, CEP170B, FHIP2B, ANKIB1, ZNF500, RMI2, NPTN, ANKRD65, NCK2, TRAF4, C10orf67, MFAP3L, IDH3B, IFT122, TTLL13, SNX32, USP36, RPRML, AP2A1, CLDN1, CPT1B, SREBF2, UTP18, SEC61A2, PPIL3, SYNPO2L, CD34, RPAP1, CXCL1, JAKMIP3, USPL1, LRRCC1, RRAGD, TNFRSF19, RBM48, CAPN8, FLYWCH1, TSC22D2, WWC2, ASXL1, LRRN2, BCAT2, PIGN, NUP42, STON1, FURIN, ACTC1, FRYL, PNRC2, MAPK1IP1L, RPL7A, NR3C2, NAA15, STMP1, TGDS, PRM1, CPNE1, RPRD2, C18orf32, ABCE1, SPTSSA, S1PR3, UTS2R, LRP12, SPSB2, MGMT, CUL2, ZNF428, SLC2A8, TBC1D31, MCHR1, GOLGA7, IGF1, SNX31, CAB39L, HSDL1, CCL3L3, HRC, PNPLA2, WFS1, PROC, KISS1, LSMEM1, ANO7, GHR, IQCJ-SCHIP1, MED25, LYRM2, CHRNB1, HRH2, TULP1, PIK3CG, STARD10, ESRRG, COMMD10, TRMT6, KREMEN1, PRPSAP2, C5orf22, CPSF2, ADAMTSL1, FAM149A, CARD6, ABHD17B, WARS2, SLC7A1, SEC11C, TNPO2, MOCS2, PLA2G4D, MFAP2, TBC1D9B, UBE3C, MOBP, SULT1A2, ZNF629, ELAC2, C19orf53, ZNF124, RFK, UTP23, RBM27, STXBP5L, C16orf54, NCKIPSD, NFKBID, EIF4EBP3, PABPC1, XKR9, CEACAM19, ITGB3BP, FLT3, SMIM11, CCIN, ANGPT4, FMN1, RFLNB, RIMS2, CYP2D6, CYP4F3, CHRNA7, ILF3, CLTCL1, ORMDL2, NOTCH4, FCER1A, RTP4, PCP4, SETD9, ITGB8, TIGD7, ABCC11, ADAMTS14, FUT1, ASNSD1, NOD2, CABLES1, NPY2R, METTL16, CKS2, GJB3, RPS19BP1, C1QL2, ZNF468, BEND6, WDSUB1, RAD51C, TEN1, CEP15, CD44, AGPAT2, IL10RB, TPGS2, VPS52, FTSJ3, SLC12A8, NOMO3, CPEB3, CYP2A7, METTL23, HES7, SLC22A7, CORO7, ADAM15, TDRD9, HEMK2, GPNMB, RBM44, ADCY6, P4HTM, BRPF3, PAM, CLU, GSTM1, PDIA3, ZC3H12A, MMP23B, ZNF467, SLC35G5, TNS1, ITGAE, ART3, TRIM25, KANSL2, THRSP, LILRB3, THNSL2, ZCCHC17, SLC26A6, TRAPPC4, GLUL, SLC25A41, GALM, HLCS, GSTZ1, SYCP2L, ACRBP, GPR108, MYL7, LMOD1, ARFIP1, NRARP, PACRGL, UBN2, MRS2, SNRK, FXR2, ZAP70, CDH8, UBA52, CUBN, SRP72, SACK1H, B3GAT3, CACNG5, INCA1, EXOC4, KRTAP5-10, SULT1C2, UFSP2, VWDE, SLC35A1, IRAG1, BRPF1, RPS6KA5, SLC22A17, HP, TBXAS1, SNX27, PLD3, TGFBR3, SLC25A3, LACC1, ZCCHC7, PPP2R3C, TBXA2R, ZNF580, ANK3, SEC22A, WDR47, CHPT1, ACKR2, MRPL32, CYP4V2, GON7, HOXD1, PRICKLE1, MXRA8, PCCB, ERICH4, FAM228B, RUVBL1, PFKFB3, KLLN, POLR2J, HSPA1L, CPSF7, SEMA6A, TMEM171, HLA-G, LZTR1, TAMM41, GIMAP7, PLGLB2, NEDD4L, TIPIN, UBC, HLA-A
Column: 41467_2019_11968_MOESM10_ESM.xlsx-Brain_Hippocampus-gene_name
Caption: associated with GERD after Bonferroni correction for 19,427 genes tested (P < 2.57 × 10−**6**)  Supplementary Data 6

Paper: PMC6746768 (part 1 of 4)
